Paper: PMC10063963
Source: Rummagene, which extracts columns of genes from supplementary tables. Genes are given as human symbols even where the study used another organism, and not in the table's order.

Column: fonc-13-1145766.nxml--Molecular_axis
Caption: show the signaling pathways in which RNA modifications play a role in CSCs ( **Table 1**)  The main roles of epitranscriptomic factors in CSCsMETTL3METTL14FTOALKBH5YTHDF2IGF2BP1IGF2BP2YTHDF1unknownNSUN2PUS7TRMT6/TRMT61AADAR1
Genes (11): METTL14, ADAR, IGF2BP1, FTO, METTL3, ALKBH5, YTHDF2, PUS7, NSUN2, IGF2BP2, YTHDF1
